Source: Rummagene, which extracts columns of genes from supplementary tables. Genes are given as human symbols even where the study used another organism, and not in the table's order.

Genes (20): CSMD3, DST, RB1, MUC16, CDKN2A, KMT2D, RP1, DNAH5, PCLO, LRP1B, SYNE1, TTN, USH2A, OBSCN, EP300, RYR2, FAT1, NOTCH1, TP53, MUC5B
Column: 41392_2025_2306_MOESM3_ESM.xlsx-Sheet1-Gene

Paper: PMC12267757
